Paper: PMC2911051
Source: Rummagene, which extracts columns of genes from supplementary tables. Genes are given as human symbols even where the study used another organism, and not in the table's order.

Column: zdb2068.nxml--Gene
Caption: had >62% power at α = 0.05 and >32% at α = 0.0062 (supplementary **Table 3**)  Comparison of effect sizes of the SNPs in Indians and EuropeansOR (95% CI)PPARGKCNJ11TCF7L2SLC30A8HHEXCDKN2AIGF2BP2CDKAL1
Genes (8): SLC30A8 CDKAL1 PPARG HHEX KCNJ11 CDKN2A TCF7L2 IGF2BP2
